Paper: PMC7523322
Gene lists read by software from the paper's tables and supplementary files (Rummagene). Names were converted to human gene symbols, whatever the organism studied; row order is not kept.

Column: 13073_2020_778_MOESM4_ESM.xlsx-All-Unnamed_3
Caption: meta-analyses were performed using the standard error scheme implemented in Metal [36] (Additional file **4**)  Additional file 4: Table S3. A. Results for 34 independent ARIC Discovery Meta-Analysis identified mtDNA-CN associated CpGs across all studied cohorts and Validation Meta-Analysis/All Cohort Meta-Analysis. Validation meta-analysis included CHS AA, CHS EA and FHS EA cohorts (P < 0.05 and same direction, bolded cells). All cohort meta-analysis (ARIC AA, ARIC EA, CHS AA, CHS EA and FHS EA) identified 6 validated CpGs (P < 5 × 10–8, shaded cells). B. Results for 23 independent ARIC AA identified CpGs across all studied cohorts. C. Results for 15 independent ARIC EA identified CpGs across all studied cohorts
Genes (51): HSPB6, MN1, ATP2B1, IFNGR2, ZFPM2, FGF12, CCDC57, OGDHL, PHACTR2, LMNB2, CTSG, MSI2, GNA12, SSBP3, IRF8, PBLD, ZBTB16, VARS1, HTR1B, FASLG, CLU, PHLPP1, MAGI2, CAPN10, APLP1, PDGFC, NAV1, NKAIN3, SPOCK2, RARA, JARID2, DOK2, NRG3, NCK2, PTGER2, PYY, IER3, GRIA4, BOC, SDF4, PUF60, ZNF718, CD247, CRADD, GCK, CHRM2, PLOD2, ARHGAP18, PRMT2, KIAA0825, ANKFY1
